Paper: PMC11392746
Source: Rummagene, which extracts columns of genes from supplementary tables. Genes are given as human symbols even where the study used another organism, and not in the table's order.

Column: fneur-15-1373605.nxml-Table_2-MCC; fneur-15-1373605.nxml-Table_2-Unnamed_4; fneur-15-1373605.nxml-Table_2-Unnamed_7
Genes (10): ADAMTS5 COL12A1 COL6A3 DCN FBN1 FSTL1 GRIA1 GRIK2 KCNA1 MFAP5
